Source: Rummagene, which extracts columns of genes from supplementary tables. Genes are given as human symbols even where the study used another organism, and not in the table's order.

Genes (13): BDNF EBF2 CADM2 RORA GAPDH SOBP FIGN TFAP2C CREB1 HOXA3 BCL2L11 GATA6 ATG5
Column: 41420_2022_Article_1168.nxml--Gene
Caption: of 2−ΔΔCt and was normalized to GAPDH. Primer sequences could be found in Table **1**  The sequence of primersmiR-10bF: TGCTTACCCTGTAGAACCGAU6ATG5GAPDHRORACREB1FIGNSOBPBDNFTFAP2CBCL2L11GATA6EBF2HOXA3CADM2

Paper: PMC9411559
